Paper: PMC4196082
Gene lists read by software from the paper's tables and supplementary files (Rummagene). Names were converted to human gene symbols, whatever the organism studied; row order is not kept.

Column: 12891_2014_Article_2269.nxml--DMEM
Caption: shown in Figure 3. Except for CD34, which was consistently expressed on less than **1**  Surface marker expression in P0, P1, P2 and P3 in DMEM and ES media (see text for media composition)P0/P1, P0/P2, P0/P3CD73CD90CD105CD146CD14CD34CD45ES
Genes (6): CD14, THY1, PTPRC, MCAM, CD34, NT5E
